Paper: PMC12883038
Gene lists read by software from the paper's tables and supplementary files (Rummagene). Names were converted to human gene symbols, whatever the organism studied; row order is not kept.

Column: CTM2-16-e70608-s002.pdf-0-Unnamed_2
Genes (12): CD3D, CD3G, CD79A, CD79B, GNLY, GZMB, JCHAIN, KLRB1, LYZ, MS4A1, MZB1, XBP1

Column: CTM2-16-e70608-s002.pdf-1-EPCAM
Genes (7): ACTA2, CDH5, COL1A1, FN1, PECAM1, PTPRZ1, VWF

Column: CTM2-16-e70608-s001.xlsx-Sheet1-Gene
Genes (35): CASP1, CCL2, CCL3, CCL4, CD14, CD5L, CD81, CLEC4F, CX3CR1, CYBB, FABP4, FCGR3A, FCN1, FOLR2, GPR34, HEXB, ID3, LST1, LYVE1, LYZ, MAFB, MARCO, MRC1, P2RY12, PPARG, S100A8, S100A9, SALL1, SIGLEC1, SPIC, THBS1, TIMD4, TMEM119, VCAN, VSIG4
